Paper: PMC8730779
Gene lists read by software from the paper's tables and supplementary files (Rummagene). Names were converted to human gene symbols, whatever the organism studied; row order is not kept.

Column: main.nxml--Factors; main.nxml--Averaged_Cause-effect_matrix; main.nxml--Normalized_cause-effect_matrix; main.nxml--Total_Cause-effect_matrix
Caption: factors by calculating the row values (R) and column values (C) as shown in **Table 9**  The resulted relations between factorsF1F2F3F4F5F6F7F8
Genes (6): F7, F2, ATP5PF, F8, F5, F3
